Paper: PMC11339336
Gene lists read by software from the paper's tables and supplementary files (Rummagene). Names were converted to human gene symbols, whatever the organism studied; row order is not kept.

Column: 41467_2024_51402_MOESM3_ESM.xlsx-Screening_library-Unnamed_5
Genes (236): ABHD1 ABHD17B ABHD5 ABTB3 ACKR3 ACTR3 AKAP10 AMER1 AMOTL2 ANXA7 APOOL ARHGAP12 ARHGAP32 ARHGAP44 ASB14 ATG13 ATP10A ATP10B ATP10D ATP11A ATP11B ATP11C ATP8A1 ATP8A2 ATP8B1 ATP8B2 ATP8B3 ATP8B4 ATP9A ATP9B AVL9 B3GAT2 BUD23 C1S CACNA1A CBL CCDC124 CCR4 CIRBP CKAP2 CLPB CLSTN3 CLU CMTM7 CREB3L2 CRHBP CUL1 CXADR CYP4X1 CYP51A1 DDX39A DENND4C DENND6A DENND6B DHDDS DIRAS1 DNAL1 DQX1 DRC1 ECPAS EHD1 EHD3 EHD4 EML3 ENHO EPDR1 EVA1A FAM13A FAM171B FAM177B FASLG FIG4 FKBP14 FLT4 FNBP1L GADL1 GAL3ST3 GJA1 GLRB GON4L GPBP1 GPR35 GPT GRB2 GRIN2C HMBOX1 HOXC9 HTR6 IFIH1 IFT88 IL18R1 INCENP ING5 INPP4A INPP4B INPP5D INPP5F INPP5J INPP5K INPPL1 IPO8 IQSEC1 ITCH KHK KIF1C KIF21B KIF26A KIFAP3 KIRREL1 LAMP5 LRP4 LRRC39 LUC7L3 MAGIX MAST3 MFAP3L MLX MMP14 MSANTD2 MTOR MXD4 MYOT NISCH NKX6-2 NOPCHAP1 NPW NUDT4 OGFR OSTF1 PABIR2 PATJ PGBD2 PHETA1 PHRF1 PKN3 PLA2G2D PLEKHM2 POU2AF2 PPP4R2 PRG3 PROC PRR22 PRR4 PRRG3 PRRT3 PRSS1 PRSS55 PSMD8 PTBP1 PTEN PTPMT1 PYROXD2 RAB11FIP5 RABAC1 RADIL RAP1GDS1 RAP2A RAP2B RAP2C RC3H2 RHOU RIC8A RNF11 RNF44 RUFY3 RUVBL1 RXRA SAMD11 SCAMP1 SCAMP2 SCAMP5 SCLT1 SERPINA12 SFT2D1 SGK3 SGO1 SGPP2 SKIC3 SLC25A4 SLC26A7 SLC35A1 SLC39A4 SLC9A7 SLIT1 SMCO1 SNX24 SOS1 SOS2 SOWAHD SPRYD4 SS18 SST STAR STC1 STPG1 STX1B SYNJ1 SYNJ2 SYT1 SYT5 SYT7 TALDO1 TANC2 TLR5 TM4SF19 TMEM53 TMEM86B TMTC1 TNIK TPTE2 TRIM41 TSPAN1 TTC12 TYROBP UBE2E1 UBE2Q2 UBXN1 UNC13D VIPAS39 WASHC1 WDCP WDR75 ZBED5 ZBTB7A ZDHHC13 ZDHHC4 ZFP36 ZFYVE27 ZKSCAN7 ZNF205 ZNF503 ZNF512 ZNF552 ZNF71 ZNF830 ZSWIM4

Column: 41467_2024_51402_MOESM3_ESM.xlsx-siRNAs_inhibiting_autophagy-Unnamed_1
Genes (47): ABTB3 AKAP10 ARHGAP44 CIRBP CKAP2 CLSTN3 CLU CYP4X1 CYP51A1 DENND4C DQX1 EHD3 FAM177B FLT4 FNBP1L GLRB GPBP1 IFIH1 ING5 INPP5K KIF1C LUC7L3 NISCH OGFR PGBD2 PKN3 PRG3 PRRG3 PRRT3 PTBP1 RABAC1 RAP1GDS1 RHOU SGO1 SGPP2 SLIT1 SNX24 SOS1 SOWAHD SYNJ1 UBXN1 WDR75 ZDHHC13 ZKSCAN7 ZNF503 ZNF552 ZNF71

Column: 41467_2024_51402_MOESM3_ESM.xlsx-siRNAs_inducing_autophagy-Unnamed_1
Genes (31): CCR4 CMTM7 ECPAS GON4L GPT INPP4B INPP5D KIRREL1 LRRC39 MFAP3L MLX MTOR NUDT4 PABIR2 PRSS1 PRSS55 PSMD8 PYROXD2 RNF11 RUVBL1 SCAMP2 SCAMP5 SLC26A7 SLC35A1 SLC39A4 SNX24 SPRYD4 SYT5 TMTC1 TPTE2 ZFYVE27
